Paper: PMC10623795
Gene lists read by software from the paper's tables and supplementary files (Rummagene). Names were converted to human gene symbols, whatever the organism studied; row order is not kept.

Column: 12864_2023_9735_MOESM1_ESM.docx-2-Gene_name
Caption: amplification. The primers used in PCR for construction and verification are listed in Table **S1**  Supplementary Material 1
Genes (6): CENPW, COA4, DPY30, NUPR1, PKIB, RPS27L
